Source: Rummagene, which extracts columns of genes from supplementary tables. Genes are given as human symbols even where the study used another organism, and not in the table's order.

Genes (8): GATA4, TBX6, NKX2-5, PAX3, TBXT, MIXL1, MSGN1, MESP1
Column: mmc1.pdf-0-Gene_symbol

Genes (2166): REX1BD, SPDYE6, TXNDC9, SMYD2, POSTN, CDK5R1, ESPL1, CHRNA1, RNF150, NEGR1, COL3A1, DDIAS, TFDP1, CTNND2, BMPR1B, ATPSCKMT, SPRYD4, SIRPA, SCHIP1, METTL1, HRH1, LRIG1, FAM241A, SLC18A1, TANGO6, LEF1, CCN3, SPHK2, CHORDC1, PON2, TPBGL, NRK, UBLCP1, SHLD3, RGS20, BMP7, WDR4, CYP7B1, FAM131B, CPVL, NTF3, S1PR5, SRRT, FOXI2, FAM184A, LRRC17, NUCLEOLIN, ADGRB1, PFAS, CHAC2, TUBA1A, RASL11B, CRELD2, TMEM200A, FBLL1, DNAJC30, WFDC1, POLR2J2, NES, CADM1, SPHK1, COL4A1, NECTIN1, PLAT, GINS2, GSTM5, HOXC4, SLC35D3, CLSPN, ITGA1, CCNB3, RTL6, PCDHGC4, PLGLB1, CCN2, CA12, CASP4, TMEM117, CFAP90, PHRF1, SRSF1, SLC41A1, PIH1D2, FHL2, UFSP1, KALRN, TREH, COL25A1, LFNG, TDRD6, GPA33, KITLG, CDH15, MMP16, DPF1, MLIP, DCN, NPC1L1, SYT14, DCSTAMP, DPYSL4, TRIP13, MDH1B, NABP2, COL16A1, MMS22L, ADCY3, OLFML2A, WNT7B, C1QTNF3, PSMD12, PIK3R1, ADAM12, BMAL1, IRS1, CRMP1, EPB41L4B, SLC8A3, SYT9, PCLAF, CDC6, FAM53A, TRIM2, CDX1, CACNA2D4, SCFD2, CHGA, PSEN2, BEX5, RRP1, PRR5L, KCNK10, SST, VCAN, POLR1G, ARHGAP6, CDC42BPA, BAALC, EDNRA, CHRM3, DYNC2I2, IGFBP2, KLF12, CBS, HOXA9, CRACDL, CFAP54, CNKSR2, FAM181B, SYT6, RBL1, RPP40, CHEK1, TMEM26, NKX6-1, DMD, AOPEP, HNRNPM, SCGB3A1, ZNF575, FOXL2, WNT8B, CLDN5, RAB33A, UBASH3B, NDP, DOLK, OAF, STEAP1B, SGCD, RIC8B, SLC25A22, APCDD1, GPAT3, CCDC85A, ZNF300, SARM1, TSHZ1, SDC2, GEN1, CORO2B, GINS1, ITGAX, NLGN4X, SHISAL1, C1QTNF2, PKM, CCDC74A, BCL2L15, FGF12, HOXA3, SMAGP, EPHA7, CD274, TNFRSF18, FRMD3, AXIN2, SPRED3, UBE2N, MXRA5, ZNF668, RD3, IRX2, VGF, SFMBT2, CLDN1, SH3KBP1, HYDIN, MDGA1, AIM2, SPAG17, SRGAP3, CFAP44, LYPD1, ADAMTS17, CYSLTR1, PKMYT1, FGF7, PIK3AP1, NPFFR2, SLC26A9, FARSB, HLA-DPA1, RBM14, MAFF, SEPTIN3, CNTF, MAP1B, LPL, POLR3H, MMP25, SLA, NRCAM, RPIA, ZNF239, CDH7, FAM124A, SIX1, NECAB2, NCLN, HOXC8, STS, MPV17L2, PLSCR5, MTFP1, FAM174B, URB2, SORCS1, ST8SIA1, SCN3A, CYB5R4, CENPVL2, GLIPR2, SYNM, ZNF48, BYSL, EGR1, DCAF13, LYSMD2, TTC21B, CXCR4, GDF10, HPGD, TBX1, SPDL1, BCHE, IMPDH1, CYCS, LRRC20, AIRE, GSG1, HENMT1, PXDC1, EFCC1, HOXB9, SHCBP1, TFRC, CRACR2A, ARID5B, FBXO4, ABCA4, SAMD15, HNMT, PCP4, AGMAT, SYT13, PDE7B, FASN, SRSF7, WFS1, NELL2, FRZB, SLC6A9, KIF15, PLAUR, CLIC2, PLP1, TGFA, BDH1, CNIH2, FOXC1, HES6, H1-8, ARPC5, KRT222, ALDH1B1, GPX3, DTL, KIAA0408, RIMKLA, FMOD, ADGRL3, SHISA2, TMEM176B, BTNL2, NOX3, PCDH18, HUNK, STK32B, DDX11, PABPC1L, WNT5B, GLRX2, RIBC2, RECQL4, PCOLCE, ADRM1, NRP1, MELK, PDLIM4, ITPRIPL1, PRTFDC1, MYF6, PTPRD, EFCAB12, DCX, SLFN11, DOCK5, BHLHE41, TRIM9, TMT1B, SKP2, VTI1A, VAV3, ST8SIA4, CCNJL, LIMD1, TIMP4, MTFR2, PON3, MUC2, DISP3, ALCAM, POLE3, WDR76, TREX2, AMH, CHST4, TNIP3, ECM1, DYTN, FHOD1, INA, CDON, BCL6, IL17RE, CERKL, FZD1, CCNE1, RIC3, S100B, GHRL, SIM2, BAZ1A, PNMA3, SMARCA2, KLHL41, COL17A1, SCG5, TMED6, PLK2, PSMC3, OLFML1, LHX9, PGBD5, CACNA1C, OLFM3, DSCC1, TNFSF10, PDGFA, TMEM204, NOP58, CHST10, TRA2B, SAMD9, CILP, MAP1LC3C, ZKSCAN7, PAFAH1B3, SOX11, DBNDD1, DNAJC5B, DNAH5, RAB36, ING2, CYP2J2, C1orf216, SOX1, SEMA3D, MCM2, GIMAP6, MYCN, CHST1, RFC3, H2AZ1, ATP6V1B1, EFNA5, PXMP2, FBN1, SH2D3C, INSM1, GFRA2, CDCA5, GRID1, EZH2, HIP1R, PC, DLK2, ST6GALNAC5, TRIM62, MYO1B, KRT80, OPN3, POMP, KASH5, NSDHL, PDGFRL, LIN52, PAX9, RAB39A, DIPK1C, DCDC1, ATP1A2, RHOBTB2, ZMAT4, HOXC5, BCL2, CAMK2B, PGM5, TIAM1, NOP56, KCNQ2, KRTAP5-9, BEND3, GASK1B, TMEM233, OR2AG2, CENPS, CCDC18, PTER, ABTB3, EIF4A3, C16orf89, ACSS1, SPOCK3, HMGCS1, IL21R, MANEAL, DCLK2, ZWILCH, NT5DC3, CPXM1, PRSS51, BORCS8, KIF26B, TM6SF2, MYBL1, CENPVL3, C1orf198, TMEM201, ACTRT3, RSPO4, PROM1, COMP, TTC39C, DDR2, WWTR1, HOXB7, AKAP5, HMGA2, ETS1, LMX1B, CUX2, FAM180B, NR4A1, SV2C, GRIK1, FANCA, CATSPERQ, NAALAD2, HES7, LRP8, HTR7, POP7, BEND6, PARD6A, ARHGEF28, BAG1, YRDC, ANKS1B, RAB3C, PCNX3, PHEX, FBXL22, CSGALNACT1, CHRNA4, DOCK10, ABCC8, LDHA, YBX1, PTCH1, TUBB6, PRSS35, CABLES1, H2AX, SRM, DLX1, CNTN6, SDF2L1, MVK, FAM43B, LIMS1, EBF2, NEK10, SHC4, ABCG2, CALHM5, EMILIN1, SMOC1, RAB7B, KIF5C, BCL6B, MYO5A, DUSP23, COL9A1, PCDHA11, TSNAXIP1, ARSJ, NDNF, CCDC167, PTPN7, SCN3B, LMNB1, LGI1, COL14A1, RAPH1, ST6GAL2, SLC38A1, PDIA4, NOS1, VSIG1, SETBP1, RERG, RAD54L, CBX8, CRABP1, TCF4, MB21D2, PTPRN2, CYP51A1, NREP, FKBP1A, CASP7, ANGPTL1, TMEM158, DCAF12L2, NKAIN2, SFRP1, RBFOX1, GREB1L, NRARP, KCNJ15, GON7, TRPM3, ZIC2, TP53I3, MEOX2, ZFP69B, RGMA, HOXC6, RGS12, OPRD1, SMAP2, UGGT1, PAK5, HBEGF, ARK2C, EFCAB6, PRSS23, IGFBPL1, CXCR2, ALDH1L2, NEFL, NTNG2, SDK2, AMD1, PTPRO, TAS1R3, TRIB1, MBNL1, PUS1, ADAM23, TENM3, PTGES3L, ARPC5L, XIRP1, WNK2, KCNB2, B4GALNT4, FOXD1, MAP6D1, GPR75, TBCB, GABRG3, SORBS2, DNAJA1, FAM50B, ZNF860, SCN2B, TBX18, GMDS, UTP11, DCHS2, HOXA5, CATSPER1, MESD, PLEK2, EMILIN3, SPDYE3, AUTS2, RFX8, ZFP42, CSRNP3, DNAH9, FMN1, TMEM179, RUNDC3B, DRC11, BOP1, ANGPT1, SLC12A2, CNPY4, DSG4, PCDHA1, ORAI2, NXPE2, CACNB4, TMEM200C, PRDM1, PDE12, SEMA6A, GALNT8, NOVA2, STYXL2, S100A3, ADAMTS6, ZNF215, PAX3, EEF2KMT, SUV39H2, CCNJ, HLCS, SLC2A6, EPOP, FABP7, RHOH, SPATA2L, RAPGEF4, HOXA4, NCAPH, CATSPERE, UBXN2B, LXN, E2F8, GBP1, FRMPD3, ARHGEF26, LIMCH1, POLA2, TIPIN, HOMER1, CHGB, GNAZ, MLLT3, CHRM5, CHAC1, TAFA5, KIAA0825, PPRC1, SGCE, COLEC10, ACOT11, PTX3, XRCC2, SMC2, THBS2, PRR22, GPR155, MAPK8IP1, AARD, EMP1, LONRF2, MAGI2, STUM, TPO, C6orf141, PRMT6, LILRB3, STX4, CCDC182, GAS2, SOX6, GALNT1, ATP10A, TMEM119, GALNT16, RIN3, LRRC73, HOXB6, TOMM5, CADM2, JAKMIP2, RABIF, EFNB2, EPHA3, ADAMTS5, CHST15, DERL3, VGLL3, XKR4, CHST2, C2CD4B, ULBP1, VIPR2, TNS3, DLGAP3, ARHGAP10, LUZP2, APLNR, P2RY11, MTHFD1, APBA1, SLC26A8, KLRG1, NPAP1, ABCE1, SPRED2, OSR1, LOXL1, LRRC8C, DGKG, RAD51, ZNF233, ALOX5AP, TNF, CD83, TMEM156, PAMR1, IGFBP5, MME, TLN2, ORC1, OLAH, PDSS1, ARHGEF35, LIPA, ZNF771, EMC10, POLR3B, RMI2, PCSK6, MANSC1, CD93, CENPW, NCALD, TMEM72, TMEM132B, DDX49, FKBP1C, GRB10, CAPN9, TMEM74, MYBBP1A, MAP6, VASH2, CCN1, OLFM1, KCNA1, FOXD2, WNT1, FLRT2, ARL9, SWSAP1, TACC2, HSP90AA1, GABRR1, HARBI1, SLC36A1, STOX1, SEMA6D, CENPB, TMA7, CCDC87, LRRN2, SLC22A23, DNAJC12, KCNS2, BMX, PCDH17, STMN4, ASCL1, TNFRSF11B, B3GALT6, TTC9, HBD, C6orf118, EBNA1BP2, MMP9, URAD, SLC10A4, CRYBB2, CBX4, FAM217B, PGLYRP4, RRH, MFAP4, QPCTL, ADAMTS1, FGD3, SRSF2, OLFML3, PKD1L1, SVIP, E2F2, KLHL1, PRR15, TRPA1, TSPAN7, EIF4G1, RTL8B, G6PD, DOCK4, SLC24A3, ADM, PYCR3, LHFPL6, CACNA1A, RIOX1, AKAP6, LCK, SPRN, AP4S1, PEG10, ISG20L2, ADCY1, CEP15, RAB27B, NMI, TAL2, CKMT1A, BMP3, TATDN2, FOXO3B, HCAR1, MAP3K7CL, HPSE, PCDHA12, ARSI, CFAP157, SMIM10L2B, MPZL3, LAMA4, E2F7, SYNE2, DMRTA2, PLXNA4, GDAP1, KCNMB1, C5, SLC18A3, PCDHAC1, EXOSC4, DUSP6, MMP10, PLEKHG1, P2RY1, TENM4, BACH2, PWWP3A, STARD13, GPATCH4, C8orf34, C1orf53, MCM7, MIPEP, TONSL, SACK1B, MINPP1, CREG2, LRTM3, GABRQ, PDCD1LG2, CHRNA10, A2M, NME1, RIMS1, CCNE2, ACKR2, SHROOM3, CLEC18A, SEMA5A, OPCML, NUP88, GPLD1, MRTO4, TCEAL7, SFXN5, POU3F2, SHROOM1, CDCA4, DOCK9, LAMC1, TMEM151B, FUS, PRDM12, SERPINB7, TEX15, TXNDC17, MAP7D2, TPH1, TOP3B, VSNL1, KCNG2, EDARADD, MATN3, ITGA8, ADORA1, UQCC4, DOP1B, EXO5, ROBO1, PSD3, NR2F2, RGMB, CFL1, TSPOAP1, ADGRL4, OXCT2, CCND1, FEV, CHRDL1, MPC1, CYP39A1, PPAN, EGR4, TMSB4X, GPX8, PNPLA3, PAM, GALNS, GAREM2, GADD45G, FSIP1, GAS1, LTV1, OSBPL5, KCNN2, ECEL1, NAP1L3, PUM3, ALDOA, DRC1, LANCL2, GLYATL2, SOBP, GPR85, DOCK8, ARMC6, THSD4, RAB15, EYA4, TPSG1, TSHZ2, ADTRP, KLF9, TMEM131L, SPTA1, ATAD3A, MFSD1, HOXD8, TNFAIP6, PPIP5K2, HSD17B7, PARP15, RELT, SLCO1C1, CNDP2, CCDC142, DBI, SHISA6, ATAD3B, ALX4, EPDR1, APLN, STOX2, HOPX, MAP2, GSTM3, ABHD15, UGT3A2, RTN4RL2, IL31RA, XIRP2, STRIP2, SLC5A6, TFAP4, ITGA3, TUBA4A, KBTBD8, KBTBD11, TP53I11, HOXA2, NCEH1, BRCA1, GRAP2, TBXT, TAGLN3, ZNF608, ZNF799, SLC38A12, MGAT4C, TEX261, IL12A, PCSK1, HEY1, CTPS1, DPP3, MRPL1, PLEKHG4B, MMP1, BRI3BP, PPM1E, TPI1, H2AC20, CBLN1, ITGA4, GPT2, ALYREF, SCN2A, LMTK1, LOC102724560, CCNYL1, ZNF443, ANKRD44, DNAH11, CDO1, LRRC45, VAX1, OSBPL10, ASF1B, ENHO, SPAG6, PNMA2, HPDL, COXFA4L2, DMRT2, ARVCF, KLHL33, HOXA7, SFMBT1, GAPT, AFF2, HOXD4, DLGAP2, PITX1, SLC2A1, BARX1, SGMS2, LAYN, CDK2AP1, ZFHX4, NTM, RNFT1, PRKCE, SOX9, ELAC1, ITGA2, CARD9, CFAP100, PSMD11, SYNE3, SUV39H1, CAVIN3, HCLS1, GALNT18, CAMK4, CAMK1G, B3GLCT, ZNF439, ADPRHL1, ADCY5, ADAMTS16, BANK1, KCNN1, TMSB15A, BCLAF1, CD8B, CCDC86, DTX1, CENPK, LYVE1, PHF20L1, B3GALT5, LRGUK, CLN6, EYA2, ASTN1, FZD9, PRR19, HYOU1, HAT1, KIFC1, GPR68, EFHD2, THRB, LBH, MTSS1, ETV4, MARCHF4, COL27A1, TTLL11, NOG, GRIA3, SEC14L4, SLC35F1, SFXN2, RASSF9, NEUROD4, ZNF366, DCC, ITGA7, PCDH12, CYTL1, MTUS1, EBF3, CHAF1A, RADX, PCDHAC2, CLGN, HDX, PEX5L, PHF23, XKR7, MYH14, ADAMTSL1, KIRREL3, SLITRK1, MAPK8IP2, ZNF883, ABCB8, TCN2, VIT, LRRN3, BASP1, SLC38A4, S100A11, PLCD4, KRT4, KCTD17, RALA, LRP1B, FLVCR2, LUM, PSMD1, PDGFD, ADRA2A, HECTD2, FAM107B, MRPL53, STXBP6, POLR1A, SPSB4, TPM3, WNT3A, FAT2, STAG1, PAX5, RSPO3, SCN1A, NFKB1, PSMC3IP, EMP2, MCOLN2, SERINC2, GK, CLBA1, FAXC, TOX, GPRIN1, RTKN2, DHX9, NIBAN1, SLCO3A1, SLC29A4, PSAT1, IL1RAP, SNTG1, H2BC9, MAML2, CTXN1, GBE1, HS3ST1, UCP3, GRIP1, HLF, CXCL12, KLHL29, APBA2, COL6A3, MFSD2A, LCMT2, TAF1A, ATP10D, UCHL1, SH3BGRL3, NUP210, TMEM177, IPCEF1, ARHGEF5, APOLD1, MAST4, HPS6, MNS1, ULBP2, HDDC2, DPEP1, SRD5A2, BMP1, EPHX4, CASP8, ARHGEF7, TFAP2B, IL20RB, PLA2G7, JPH1, MSH2, PGLYRP3, SLC27A4, C11orf16, DMRTA1, NAGPA, DCLRE1B, GIMAP1, BCL7C, BRIX1, UCN2, DLL1, KIAA1549L, MCM10, EXOG, SEL1L3, CADPS, FOXD3, SPMAP2L, UNG, ARHGEF40, UNC5C, RORC, HNRNPU, RGL1, HSD17B10, CNKSR3, MAMLD1, KCNA5, CNTNAP4, ADAMTS20, HYLS1, FHOD3, IGFBP1, GMPPB, AGTR2, P2RX3, SPDYE2, RMI1, PCNA, ATF5, INSYN1, APOL1, MDGA2, GRM8, SLC1A6, IGFN1, WDR90, GSDME, CORO1A, EYA1, MSTO1, NXPH4, ATP8A2, SNRNP25, KCTD14, CADM4, CYP27B1, CYP4V2, NOP2, S1PR3, CD276, RRS1, LRFN2, VSTM4, PCDHA4, GLP1R, ARPC4, FLT4, KCNN3, ZNF648, CPLX2, CDH4, RFX4, MCM4, SNTB1, SCUBE2, BRCA2, LPAR1, STEAP1, TSGA10IP, ZNF319, ACTN3, RP1, MED22, PPP1R3G, ACSL5, CDCA7, ELAVL3, NEUROG2, STXBP5L, IL4R, DAGLA, PODN, DPCD, FST, ST8SIA3, FBXO41, UBE2J1, KIAA1217, OXGR1, NOX4, TCF19, PRDM11, SERPINB8, HIRA, ENPP2, DGCR2, LIAT1, CCDC157, CDK2AP2, PHYHIPL, CPM, WDR35, SCD5, ARHGAP39, TRPC3, FGF9, CXADR, CLEC14A, FZD10, SLC24A2, CCDC116, TRMT9B, CD248, INAVA, FCMR, TMEM145, MSRA, TMEM14A, RGS7, ST18, ZNF185, OTX1, ASB16, TBX15, FBLN7, PLXNB1, RAD51D, ENPP1, ZNF804A, GRIA1, ADAMTS18, CLCN1, SRRM3, NANS, ZNF112, ARHGEF3, POGLUT3, PDF, COL15A1, DCAF12L1, ARID5A, SLC25A21, EGFL6, DIO3, SETMAR, PLPPR4, KCNIP1, FAM111B, MAP1A, GAP43, NHSL1, UHRF1, GARIN1B, NAP1L5, KLB, EBF1, MTUS2, LAT2, H2AC8, LPAR4, REP15, BMAL2, RRM2, TMEM109, MYF5, SHF, MARCKSL1, ZMPSTE24, SLC39A3, PCDH9, EFEMP1, DPYD, PODXL2, WNT10B, PCDHB2, ADAM33, PRR29, CBX2, MON1A, PCDH11X, RRP15, SPC25, TRIB3, WDR17, RPRM, DUSP2, IL12RB2, STC1, HMGCR, HS3ST2, CENPI, ST8SIA5, C6orf47, PREX2, CALM1, DNMT1, DYDC2, NCAPH2, LMO1, SIX2, DDIT4L, COL4A2, JMJD4, DGKD, TUBB4B, NRIP3, GIMAP4, CKMT1B, CALN1, SERP2, ATAD2, NIM1K, EGLN1, CFAP119, PRRX1, RIMBP3, HSPA5, MAPK10, RAI14, NETO1, ZWINT, MAP3K14, TNNC1, LHX2, NPAS2, OSBPL6, NRN1, CHRNA9, PCDHGB6, SNAI2, SCG2, MEX3D, SCARA3, FANCB, AHR, FAM151A, STYK1, SPEF2, TBX22, DLL4, DOHH, DCLK1, DHFR, TTLL7, C19orf81, NIP7, HAS3, SLC27A3, TTYH1, HGFAC, HNRNPAB, AFF3, COL21A1, VEPH1, ADAMTS8, NR2F1, TP73, MCM9, LOC102724428, FGF8, CHAF1B, LSAMP, DUSP4, FLNA, NCOA5, CAV1, CREM, SLC45A1, SYNJ2, DNAAF4, SYT1, AGA, BICC1, FAIM, TXLNB, KCTD8, GRIA2, KMO, CSRNP2, TBC1D16, SLC7A5, ASIC2, EVA1A, DNLZ, PHLDB1, PLPP3, DACH1, SLC22A4, LRRC49, SRRM4, KCNH5, GPR4, NNAT, SEC11C, UNC5D, ABCG1, KCNQ3, SYT16, FAT1, SFRP2, RIMS4, LRRIQ1, HOXD9, PCSK5, MALL, RDH10, TLR6, GLT8D2, DNER, PLEKHG2, PSMC4, DIAPH3, COL5A3, GCAT, LMNB2, DIRAS3, SLC7A1, QRFPR, LBHD1, SIGLEC9, ITGA6, CFAP184, PGP, ULBP3, MGAT5, EPHB1, CCDC3, HOXD3, CLEC10A, SAMD9L, GNG4, SCN8A, DENND6B, JAM3, TMEM100, KIF24, GUCY1A2, ATL1, CACNA1H, PRND, GREM1, UNCX, RBM3, TENM2, SMAD1, RASGRF2, PLAC8L1, GSN, ARHGAP26, MYOM2, WDR62, ABCC9, CDC25A, DUS3L, HDAC9, CAMKV, EDN3, KCNE3, CNTN5, ABCA9, BNC2, TLL1, TPBG, PPP1R9A, PDGFC, STAMBPL1, TACR3, TLR3, ABI3, KIAA1755, CALCRL, PLA2G3, SPTBN2, THY1, CHST7, TMEFF2, RHOJ, DNAH3, MARK1, MYO1E, IGSF9, NKAIN3, CAPN6, CAMK2N2, ACOT1, AIF1, SERTM2, SNAP25, TCEAL5, KIRREL1, SERPINA5, MLLT11, ZBTB16, SVEP1, FEN1, POLE, TMEM154, CD69, IGSF8, HELLS, PLK4, NUP62, BOC, OTULINL, ENTPD7, MYO5C, LRRC4, GALNT14, CIP2A, HOXC9, ST8SIA2, FOSB, CASS4, BTNL9, TCF15, CACNA1D, SH3TC2, GNGT2, TSPAN2, HMCN1, IL18, TNFRSF19, MSANTD2, RIPPLY3, ARHGEF37, CCDC184, COL12A1, ZFP36L2, GAD2, CALHM4, ZNF235, KCNJ2, EFR3B, PTCHD1, TMEM35A, TM4SF4, THOP1, BSN, NPNT, JOSD2, CFAP91, DNASE1L2, U2AF2, ARC, ADGRL2, HLA-DOA, EMCN, ANKRD13B, FOXB1, EGR2, GLYATL1, HSPA1A, KATNB1, ANGPT2, USP1, SGPP2, PANK1, DACH2, DRC4, CMKLR2, CA2, HOXD1, HCFC1, DYNC2H1, IGSF10, CYP2C8, PRELID1, FAIM2, PAQR4, TWIST1, RSPH4A, LIPT2, FBXL6, FKRP, RSPO1, ASL, SDC1, GNRH2, YWHAB, H4C8, DIPK2B, UBTD1, RIPPLY2, ARMC3, TMEM89, PMVK, SH2B2, FAT3, MAOB, PIGH, COLGALT2, UTP14A, MCTS2, AMER1, SCN4A, TEDC2, MEGF10, ALDH1A2, CTTNBP2, GINS4, NUTM2A, CNBD2, MYLK2, DPT, ANGPTL2, NEK11, SERTAD4, HK2, DDAH1, ISL2, ACSL1, PPP1R14C, FOXJ1, PAPPA2, SEMA4D, HECW2, COL11A2, PPM1L, OR6M1, ACRV1, ZFHX2, SOX17, ITGB8, GTF3C6, B3GNT5, AP5S1, EXO1, SRF, CCDC136, MAGI1, PRRT4, GPM6B, GPC3, LRRCC1, RCAN1, OR2A7, PLAC1, CTHRC1, TOMM40, NUTM2B, HCN4, DKK2, XKR5, SPRY4, ZNF365, SUSD5, MCM5, ESM1, DNAAF5, SLC19A1, IFIT5, TNFRSF10D, MPHOSPH6, CASP8AP2, EMX2, NUTM2E, TSPAN5, CX3CL1, KIF6, SRPX2, GALNT3, ANO7, RPUSD2, GINS3, THBS1, POPDC3, SEMA3C, THSD7B, ETS2, DNAJC10, ROPN1L, PIEZO2, RAB9B, CHPF2, RASSF2, MICAL1, BMP4, EGFLAM, ARHGAP20, MYL1, KCNMA1, LAMP5, GPR65, TUBA1B, ZNF513, HHIPL1, MAFB, ZNF469, RELL2, SPDYE21, SMOC2, MYD88, DNAAF11, TMEM43, SLC35E4, IRAK3, INHBB, STAP1, NAP1L2, FABP3, TUBB1, EIF5A, IGSF5, BLM, MCM6, NTN3, GPER1, KIAA0319, MOXD1, DBNL, ABCG5, SLC6A17, PKIG, PTPRG, GFRA3, SLIT2, NEXMIF, FOSL2, KCNC1, EMILIN2, UTP20, TOE1, TICRR, TRIL, MAGED4, TERT, HOXA6, EGR3, MVD, MMP19, ARX, RIMBP2, BEGAIN, GPR3, NCAM1, HCN3, PRPF19, C11orf87, PSMD14, KCNRG, MEGF9, PRL, SACK1H, TNFRSF12A, NAV3, BMP5, TUBB2A, FYRD1, CHRNB2, SPATA33, VEGFC, ATP8B1, GPR153, CENPO, FSCN3, KCNA2, ITIH3, ESCO2, INKA1, CNTN2, FIGNL2, IL1RAPL2, LRP3, NOS2, ADCYAP1R1, TUBB3, QRICH2, ANKRD35, PIGW, PID1, RANBP1, APOD, FDX1, GIMAP5, CDCA7L, ALKBH8, MTG1, MGAT5B, CD163L1, MYO16, CHSY3, NEFH, TOX3, GLT1D1, CDK4, GCSH, SULF1, TMEM132C, NRGN, PDE1B, ODC1, GLCE, MRPS28, UBR7, CDC20B, CSF2RB, PTGER4, FAM149A, FBN3, INPP5A, FER1L6, BORCS7, NKAIN1, ALOX15, TTC29, SLC1A4, RTN1, CTSC, FGFRL1, CLDN2, CHST8, CHRNA5, OLFML2B, KCNK2, CLIC5, SLFN12, ARPP21, APOL4, FABP4, SUSD4, TRMT61A, N4BP3, BICDL1, CHRND, SACS, HOXA10, HMOX2, NTN1, ZNF407, DPYSL2, E2F1, LMX1A, PIK3CG, PLCH1, ZNF710, SKA3, CENPX, FIZ1, GNAI1, TP53INP2, SLC38A10, SCUBE3, GMNN, BDKRB2, NEUROG3, PABPC1L2A, NXPH2, GYG2, CDC42EP2, IMP3, OLIG3, PCNX2, SLC1A2, UGGT2, SH3GL2, NKAIN4, CCDC91, ATP9A, HSPH1, COL2A1, FOXP2, PER2, HACD2, CYP19A1, PRPS2, ARNT2, HOGA1, CDH18, CLXN, HOXB5, IDI1, NABP1, VCAM1, PDZD2, TCEAL3, UNC13A, TEX26, DENND2B, MAEA, GPC1, GLIS3, CMTM2, PHACTR1, GDPD2, B3GAT1, KCNH1, HIVEP3, MSRB1, ADAMTSL3, EIF5AL1, GRWD1, CDX2, PWP2, TGFBR2, ACTB, CENPF, ANK3, ISM1, DCBLD1, BRCC3, ANXA2, RSPH1, PIK3R5, BZW1, SCAMP5, MAPRE2, RIPPLY1, ACTG2, SPDYE2B, OAS2, CEP126, PPP3CA, ETV2, SAMD5, CHRDL2, HOXB8, HROB, NRIP2, GNAS, NUTM2D, RNF144B, NALF2, PRKCA, RORB, DCLRE1C, LCLAT1, FADD, RXRG, MICOS10, MAGEL2, OPTC, C8orf48, XYLB, MAGED4B, SH2D4A, CDH20, UGDH, RUNDC3A, CLMN, AOC1, ALG14, NPTX2, GRM2, MEDAG, PCDHGC3, TEDC1, ERCC6L, TK1, MYOG, NEFM, POLE4, PPP2R2C, LRRC55, CD200, HTR1B, POP1, MBD3, STMN2, SIVA1, CHN2, APOBR, NDN, ACAT2, QTRT1, SCN9A, SNX10, FNDC1, PKIA, SPATA31C2, C3orf70, BRIP1, AMPH, DHCR24, DGCR8, INPP4B, SLC25A53, KREMEN2, SIM1, NAT2, TMEM255B, TNFRSF11A, CARD8, MEA1, NHLH1, CDC45, AGAP2, GPR183, CCDC177, HHIPL2, MEOX1, SRARP, CD74, SPTBN5, GAREM1, MMRN1, ZIC5, TFF3, MGLL, DSEL
Column: mmc2.xlsx-ST1B-Unnamed_0; mmc2.xlsx-ST1B-ensembl_gene_id

Paper: PMC12546991 (part 1 of 6)
